Source: Rummagene, which extracts columns of genes from supplementary tables. Genes are given as human symbols even where the study used another organism, and not in the table's order.

Genes (235): PPP1R1B TIFAB BAHCC1 TMC8 SIDT2 ACTN1 METTL9 RLIG1 SKP2 ANKRD36 NPY1R VSTM1 MED24 PDZD8 NSUN5 RAB5B CAT EMC8 S100A2 ITPRIP TESMIN APPL2 SLC30A3 ORAI2 INHBC MS4A3 HRH4 ANXA11 RPS15A CTSH GLRX2 LCN2 NADK ARRB2 PGS1 PRSS57 EIF3B LCP2 SLC67A2 ACVR1B MTMR11 GBA1 GTF3A MEF2D BAZ1A CSF2RB CALR B4GALT5 PLEKHF2 KIF21B TKT PTPN7 ANKRD36B VAT1 RHOH RPS14 RNF175 BDH1 STOM RHOG TRAPPC2L CPNE2 PRKRIP1 MTMR4 CEACAM4 GPI CS ZKSCAN1 COX6C MPG FPR3 GRK2 AZU1 JDP2 GSDMD SRGN YWHAG CIRBP ANP32A ARHGDIB CYB5D2 ZNF577 ADGRG3 UPK3A ZC3H12A ALAS1 AP4B1 CLEC7A CDCA7L APMAP IDI1 SLAMF7 FNDC3B MRPS7 TPP1 KBTBD11 CIBAR2 ZDHHC2 HNRNPLL CST7 LIAS KCNK5 P4HB LTC4S MYB SRP9 GPATCH11 ADPRM CINP LIAT1 TNFAIP3 TARM1 PGAM1 DNAJC5 MLX RAC2 CDK2AP2 HTR1B RRAGD FUZ RNF166 MRM1 SURF4 TRIM39-RPP21 CEACAM3 SLC35H1 LAPTM4A H6PD PTX4 TPGS1 ZNF384 SLC12A3 OSBPL5 TRAF2 LMO2 NQO2 PPM1M ABTB1 ANXA1 RYBP TDRD5 ZNF646 BORCS5 TNFAIP8 ANKRD35 MSRB1 CORO2A NECTIN1 NOCT KLF7 GFOD2 CDA CRISP2 EDEM1 CCNP BCL11A C1orf105 HDAC3 POLE CD180 HNRNPD MLST8 ANP32B TIMM13 IRS2 TNFRSF11B SLC27A3 INPP1 IRF8 ZDHHC7 WAC CEACAM6 HSPA5 SERPINB1 GYPC SLC29A1 ZBTB37 SLC16A3 GCA LIG3 SLC25A28 ANTXRL EHD1 PTBP1 TOR1A UGCG LILRB4 GPBAR1 MANF MTRR PRKAA1 MNDA FGD2 PSMB7 RAE1 CD82 LYPD8 IL10 PRDM8 CNIH4 SIGLEC9 TACSTD2 ELANE CEBPE IDO2 AP5B1 TAGLN3 MPPE1 EIF4G2 VPS28 PRTN3 PIK3R1 SLC75A1 OSTF1 CD59 COQ2 NCDN ZNF770 MPO GHDC PGLYRP1 SLAIN1 CD86 TOR1B SH3GL1 NCBP3 TRIM39 ANKRD33B MCM2 LOXL4 PHYKPL TRIM36 ERLIN1 UQCRFS1 TBC1D2B
Column: media-5.csv--names
Caption: which 262 and 59 genes are hypomethylated in ‘Monocyte2’ and ‘Monocyte1’, respectively (Figure S5D, **Table S5**)

Genes (148): ENPP5 FYB2 IFI44 SERF2 RANBP3L SKP1 RHEB IFI44L NANOS1 C6 XIRP2 PREX2 HACD2 PRDM13 GRXCR1 CMC1 NEGR1 A1CF NAB1 FEZF2 ABHD17B NR2E1 TMEFF2 MINPP1 ZNF586 BCL11B SLC8A1 HOXD10 COTL1 NDFIP1 TNIP2 GGA2 IKZF2 PAX9 MTURN CNTN3 DENND11 NSMF FZD8 PKHD1 UNCX TIGIT PCMT1 UNC13C PSG8 SRSF4 FGF17 ARHGAP45 IL10 RUNX3 TARS1 SLAMF7 NAALADL1 TMEM131L GZMM ZNF85 ARPP19 TGFBI MIMS2 NSUN4 IKZF3 ARL5A SPEF2 ADORA1 TBX21 IRX1 RXFP3 ADCYAP1 COLEC10 HTRA4 TRDN MOCS3 OTX1 TMEM214 ALG3 TKT MSRB3 WNT10B PCDH8 PRDM8 DIRAS2 GULP1 WDR49 HSPB6 MAP3K10 FYN DENND2D ADGB STK17A MS4A4A POP4 PITX2 IRX2 GPN3 SLC2A6 CST7 FOXL2 MPLKIP WDR5 SARAF PRR15 SLCO1B1 EVX2 METTL2A GALNT14 ARMC1 TMEM245 FOXN2 STAC CKMT1B KARS1 ZFYVE21 ZIC1 ANXA1 COA1 GLRA3 TRAT1 AFTPH RHOH PAX1 USP12 ANKFN1 TGFBR2 CHST1 ZNF804B XTBD1 HOXD12 NOP53 ZBTB18 ADSS2 ADPGK ZNF804A CLEC2D SRRM2 KCNH8 CRTAM PEBP1 IFITM3 USP18 ZIC4 MYL1 DCAF17 ANGPT1 HOXC4 SLC44A5 ITPKB SPAG7 ANTXR1
Column: media-3.csv--names
Caption: In pairwise comparisons of the “pre,” “acute,” and “chronic” stages, we identified 288 DMGs (**Table S3**)

Paper: PMC10327221
